Gene lists read by software from the paper's tables and supplementary files (Rummagene). Names were converted to human gene symbols, whatever the organism studied; row order is not kept.

Genes (69): ADIPOQ, PCCA, RBP4, PRKAR2B, SNCA, ALDH1A1, LEP, B4GALT1, ACSF3, LPA, LRP1, LTA4H, BCAT2, AKR7A2, HSPG2, APOC1, CLU, LIPA, PCCB, LPL, APOF, ACADSB, MAPK14, SLC16A1, ASAH1, HMGCL, C3, HSD17B10, ACAT2, TMEM43, PRKAA1, APOD, GGT5, TPP1, CD36, MBLAC2, LCAT, TNXB, CRKL, RDH11, LYPLA1, SDR9C7, ABHD11, SLC27A4, FAH, ADH4, MLYCD, CPNE1, PTGES2, MGLL, ACOX1, CPT1A, LYPLA2, DHRS7, G6PD, PDE3A, PNPLA8, ACSL3, MGST3, ACSL4, CD2AP, ALOX12, ACOT13, PLTP, ANGPTL4, FASN, FABP5, GDE1, ANGPTL3
Column: 42003_2025_9404_MOESM5_ESM.csv--Protein

Paper: PMC12855852
